Paper: PMC7955038
Gene lists read by software from the paper's tables and supplementary files (Rummagene). Names were converted to human gene symbols, whatever the organism studied; row order is not kept.

Column: 42003_2021_1857_MOESM3_ESM.xlsx-edgeR_DE_metrics-GeneSymbol
Caption: chondrocytes (SZCs) expressing Prg4/lubricin are readily distinguished from Prg4/lubricin-negative deep zone chondrocytes (DZCs, Fig. **1**)  Supplementary Data1
Genes (304): ABCA2 ABI3BP ADAMTSL3 ADGRG6 ADIRF AHDC1 ANG ANGPTL1 ANGPTL4 ANGPTL8 ANK3 ANKRD6 ANTXR1 AOX1 APLP1 APOD ARHGAP24 ARSI AS3MT ATP2B1 AXIN2 B2M B3GALT2 B4GALNT3 BAMBI BMPER BOC C1R C1S CA9 CACNA1G CACNA1H CALHM2 CAPN5 CAPN6 CCDC3 CCN2 CD55 CDH11 CDO1 CDON CFB CHAD CHD5 CHI3L1 CILP CLCA2 CLEC3B CLU CNMD CNN2 COL14A1 COL15A1 COL2A1 COL5A3 COL8A1 COLEC12 CP CPXM1 CPZ CREB5 CRISPLD1 CRLF3 CST3 CSTB CTH CTSS CXCL14 CYP1B1 CYTL1 DACT1 DCN DLK1 DLX3 DPYD DSP DUSP1 ECM1 ECM2 EFHD1 EFNB2 EGFLAM ELN EMILIN1 ENPP2 EPHA3 EPHB2 EPYC ERG ETV5 EVI2A F13A1 FABP4 FADS2 FADS3 FAM107A FAT4 FBLN5 FBN2 FGD5 FGFR2 FGL2 FITM2 FRY FRZB FXYD1 FZD8 GADD45A GAS1 GDF10 GDF5 GDF6 GFRA2 GLI3 GLT8D2 GPC1 GRIA3 GRID1 GSDMD GSE1 GSN GSTM3 GYS1 HCLS1 HDAC9 HHIP HHIPL2 HOPX HOXD3 HOXD4 HR HS3ST3A1 HSPA1B HTATIP2 IGFBP2 IGFBP5 IGSF10 INKA2 ISM1 ITGA9 KALRN KCNE4 KCNK5 KCNMB4 KCTD12 KIF26B LAMA2 LAMA4 LHFPL6 LOXL1 LOXL4 LPAR3 LRIG1 LRP11 LRRC17 LTBP1 MAMSTR MAN1C1 MATN3 MCC MDFI MEST MGLL MME MMP23B MPV17L MSMP MTMR11 MTUS2 MUSTN1 MXRA8 MYH14 MYO1E NALCN NBL1 NDNF NEFH NF2 NFATC2 NFIB NFKBIZ NID2 NIPSNAP1 NPNT NR4A1 NR4A2 NR4A3 NRIP3 NXN OLFML2B OSR2 OTULINL PALMD PAMR1 PAPLN PAPPA PCDH10 PCOLCE PCOLCE2 PCSK6 PDE3B PDGFRL PDK4 PEG3 PGF PI15 PKD1 PLCG2 PLPP3 PLXDC1 PPP1R14C PPP3CA PRG4 PRSS35 PTGS1 PTN PTPRK PTX3 RAPGEF4 RARRES2 RASD2 REM1 RETREG1 RFLNA RGS7 RNASE4 ROBO1 ROBO2 RSPO3 S100A13 SALL1 SAMD11 SCARA3 SCARA5 SCUBE2 SEMA3D SEMA6A SEMA6D SERPING1 SFRP2 SFRP5 SGCB SHB SHROOM4 SLC26A2 SLC38A4 SLC44A2 SLCO3A1 SMOC2 SOD3 SPNS2 SPNS3 SPOCK1 SPON1 SPON2 SSC5D ST8SIA5 STEAP1 STK10 SULF2 SULT1A1 SYTL1 SYTL2 TBC1D2B TBX15 TBX18 TBX4 TBX5 TENM2 TENT5C TGFB3 TGFBR3 TGM2 THBS4 THSD4 TKTL1 TMCC1 TMEM119 TMEM98 TMTC2 TNFRSF11B TNFRSF19 TNS1 TRIM9 TSHZ2 TSPAN5 TWSG1 TYRO3 UCP2 UNC5C USP53 VAV3 VCAM1 VCAN VILL VIT VOPP1 WIF1 WLS WNT11 ZFP36L1 ZFPM2 ZNF385C ZNF609

Column: 42003_2021_Article_1857.nxml--GeneSymbol
Caption: chondrocytes (SZCs) expressing Prg4/lubricin are readily distinguished from Prg4/lubricin-negative deep zone chondrocytes (DZCs, Fig. **1**)  Differentially expressed regulators of gene expressionSuperficial zone enriched regulators of gene expressionCREB5NRIP3ZFPM2HOPXTSHZ2HOXD3DLX3NR4A3HOXD4TBX5PEG3TBX18ETV5TBX15OSR2NR4A2HDAC9GLI3ERGNFATC2NFKBIZNFIBNR4A1HRDACT1ZFP36L1TBX4ZNF609ZNF385CDeep zone enriched regulators of gene expressionSALL1
Genes (30): CREB5 DACT1 DLX3 ERG ETV5 GLI3 HDAC9 HOPX HOXD3 HOXD4 HR NFATC2 NFIB NFKBIZ NR4A1 NR4A2 NR4A3 NRIP3 OSR2 PEG3 SALL1 TBX15 TBX18 TBX4 TBX5 TSHZ2 ZFP36L1 ZFPM2 ZNF385C ZNF609
